Paper: PMC13734881
Gene lists read by software from the paper's tables and supplementary files (Rummagene). Names were converted to human gene symbols, whatever the organism studied; row order is not kept.

Column: mmc1.docx-1-Genes
Genes (11): KCNMA1 HOMER3 INPP5A SYT15 CACNA1G ATP2A2 TRPC3 SLC1A6 GRM1 ITPR2 ATP2A3

Column: mmc1.docx-3-TARGET
Genes (7): INPP5A UBE2D2 ATP2A2 RPL13A ATXN1 TRPC3 ITPR1
